Gene lists read by software from the paper's tables and supplementary files (Rummagene). Names were converted to human gene symbols, whatever the organism studied; row order is not kept.

Genes (10): CD86, COL4A1, CLDN4, VIL1, CLDN2, LAMA5, OCLN, CLDN7, CD68, LAMA1
Column: DataSheet_1.pdf-1-Gene

Paper: PMC10894943
